Paper: PMC8008644
Gene lists read by software from the paper's tables and supplementary files (Rummagene). Names were converted to human gene symbols, whatever the organism studied; row order is not kept.

Column: 12902_2021_Article_688.nxml--Protein
Caption: Total RNA was isolated by Trizol (**1**)  List of antibodies used for western blotsTGF-β1IL10IL-17IL-6NEU1GAPDH
Genes (5): GAPDH, IL10, IL17A, IL6, NEU1
